Paper: PMC6244004
Source: Rummagene, which extracts columns of genes from supplementary tables. Genes are given as human symbols even where the study used another organism, and not in the table's order.

Column: 41598_2018_35516_MOESM3_ESM.xlsx-AQ1_1_uM_vs_CTR_Common_DEGs-Gene_Name; 41598_2018_35516_MOESM3_ESM.xlsx-AQ1_1_uM_vs_CTR_Common_DEGs-Gene_name
Caption: Supplementary file 3
Genes (233): VAV2, APBB2, CAMKMT, ADK, EXOC6B, DOCK1, ARID1B, CACNA1I, GNAQ, CASK, PPM1E, MBD5, FRY, TCF7L2, CUBN, KATNIP, ARHGAP10, PTPRF, AGAP1, ITPR2, VAV3, TTC7B, ASAP2, MAGI3, SLC2A13, FER, SCAPER, DPYD, AFF2, SLC45A3, GRK5, CDIN1, CUX1, PKP4, NR3C2, TRIO, SCFD2, DNM3, PPM1L, MAML3, ITPK1, CCDC91, TOX, SORBS1, MYO1E, VPS13B, FARS2, ARHGAP6, TNIK, MICAL3, TSPAN9, ZRANB3, DIS3L2, RSRC1, HLCS, EXOC4, JAZF1, AGPAT4, THADA, PTK2, TLN2, TBC1D5, GLI2, FHOD3, NFIA, SKAP1, MYO10, MGAT5, SIL1, NCOR2, ARHGEF3, EXT1, PCCA, UBE2E2, RAPGEF1, SVIL, ALCAM, BCAS3, FAF1, CHN2, ZFHX3, UTRN, CAMK1D, EEFSEC, PRKCH, FCHSD2, PITPNM2, LMO7, EXOC2, NBAS, SLC24A3, KLHL13, FOCAD, PRKCE, CEP128, AFG2A, GALNT2, TMTC2, CCDC171, CLYBL, NBEA, BAZ2B, ANKRD44, WWC2, CDKAL1, PRKCB, CMIP, FYN, RAPGEF4, KIAA1328, OPHN1, TTC28, GNG7, SLCO3A1, PEAK1, SPIDR, TMCC1, ZFAT, ARB2A, RAPGEF5, WWP2, KIF26B, LPP, DYNC2H1, FNDC3B, ABLIM1, SFMBT2, CNTLN, KCNQ1, DIAPH3, TULP4, SH3PXD2A, ARL15, NME7, STAG1, DOCK9, FANCC, FREM1, MAD1L1, ANK2, ZHX2, BCL2, ZNF618, KIF16B, GMDS, INPP5A, HIPK2, RPTOR, GRB10, SBF2, TMEM108, RPS6KA2, DOCK2, ULK4, CERS6, PDE1C, TRAPPC9, ITPR1, FTO, PLCB1, ELMO1, SUPT3H, DCHS2, CRADD, SIPA1L3, KIF5C, PGBD5, HIVEP3, KLF12, SLC9A9, OSBPL6, ERC1, ATG7, LRBA, TANC1, DYM, BNC2, CMSS1, RAI1, LDLRAD3, DAAM1, NRCAM, RALGAPA2, OSBPL1A, CHST11, ANKRD6, KLHL29, TMEM117, RALGPS1, DOCK3, CUX2, ATP8B4, ABCC4, MCTP1, MAP7, BABAM2, STXBP6, GARNL3, SRGAP3, PITPNC1, SND1, ZNF407, STK39, KDM4C, BBS9, DENND1A, FBN1, PRKCA, PDGFC, RFX3, CTIF, ITGA9, CCDC88C, PIP5K1B, HDAC4, FGGY, PTPRK, ASAP1, CACNA1D, GPHN, VTI1A, SMG6, DIAPH2, ARHGAP26, WDPCP, TPK1, ENOX2, CDC42BPA, TBC1D22A, SIPA1L1, LHPP, SNX29, IGF1R

Column: 41598_2018_35516_MOESM3_ESM.xlsx-AQ1_1_uM_vs_CTR_Common_DEGs-Gene_ID_Human
Caption: Supplementary file 3
Genes (232): KCNQ1, TBC1D5, TSPAN9, PITPNM2, CASK, EXOC2, ZNF618, TCF7L2, RAPGEF1, TRIO, TMEM117, KIAA1328, CLYBL, EXT1, OSBPL1A, CUX2, RALGAPA2, WDPCP, ZRANB3, PRKCA, PTK2, CUBN, WWC2, ITPR2, ZNF407, APBB2, FBN1, EEFSEC, HLCS, ABCC4, ZFHX3, CUX1, FAF1, TULP4, LRBA, BAZ2B, ABLIM1, OSBPL6, MICAL3, PRKCH, CDIN1, DAAM1, CERS6, SFMBT2, GLI2, RSRC1, SND1, PTPRK, ALCAM, SORBS1, EXOC6B, NBAS, VPS13B, DCHS2, FOCAD, NCOR2, ITGA9, ASAP2, PDGFC, AFG2A, BCAS3, DOCK1, PRKCE, ULK4, PDE1C, GARNL3, CMSS1, GRK5, CACNA1D, CAMK1D, ASAP1, ARB2A, CCDC88C, FRY, ELMO1, BCL2, GNG7, ARHGAP10, MAGI3, TBC1D22A, AGPAT4, HDAC4, SLCO3A1, ITPK1, ITPR1, ANKRD44, MAD1L1, UTRN, SIL1, HIVEP3, CAMKMT, DYM, RAPGEF4, MCTP1, PCCA, FGGY, SLC45A3, ANKRD6, PITPNC1, PTPRF, SIPA1L3, RFX3, CEP128, CRADD, CDC42BPA, SUPT3H, DIAPH3, VAV3, PKP4, TOX, VTI1A, PGBD5, DOCK9, GALNT2, KIF16B, MAML3, THADA, FANCC, LHPP, SRGAP3, SH3PXD2A, DIS3L2, BBS9, INPP5A, ARL15, TMTC2, DIAPH2, FNDC3B, TTC28, WWP2, HIPK2, DOCK3, EXOC4, KLHL13, DNM3, PLCB1, ATP8B4, RAI1, NR3C2, FARS2, DOCK2, STK39, NRCAM, PEAK1, NFIA, PPM1L, PRKCB, TANC1, LMO7, LDLRAD3, PIP5K1B, RAPGEF5, DYNC2H1, RALGPS1, SKAP1, GMDS, ADK, ZFAT, KATNIP, GPHN, FHOD3, TMCC1, CCDC171, ARHGAP6, FER, CTIF, FCHSD2, OPHN1, RPTOR, PPM1E, GRB10, MYO10, SNX29, SCAPER, BNC2, TLN2, ANK2, IGF1R, MYO1E, SCFD2, FTO, VAV2, SVIL, SMG6, MBD5, BABAM2, KDM4C, AFF2, CHST11, STXBP6, DENND1A, SLC9A9, FREM1, ENOX2, CCDC91, RPS6KA2, ARHGAP26, KLF12, SLC2A13, TTC7B, KIF5C, DPYD, CNTLN, FYN, KLHL29, CACNA1I, KIF26B, ZHX2, GNAQ, CMIP, MGAT5, ERC1, SIPA1L1, LPP, TMEM108, STAG1, TRAPPC9, UBE2E2, NME7, MAP7, SLC24A3, TNIK, ARHGEF3, CDKAL1, NBEA, JAZF1, ATG7, SPIDR, ARID1B, TPK1, AGAP1, SBF2

Column: 41598_2018_35516_MOESM3_ESM.xlsx-AQ1_2_uM_vs_CTR_Common_DEGs-Gene_Name
Caption: Supplementary file 3
Genes (605): ATP8B4, TRAPPC9, STK39, ARHGEF3, BCAS3, ARHGAP12, DYNC2H1, CMTM8, LPP, KDM4B, DOCK8, HPCAL1, ANKRD11, DOCK5, TMC5, IPO11, CHN2, CUBN, MRTFB, GAB2, NT5DC1, PRKCB, PITPNM2, CDKL5, NEO1, ENOX2, MED12L, HDAC8, MITF, FRY, PIBF1, PDE8A, ST7, VAV2, TASP1, MAPKAP1, CRADD, SDCCAG8, MAST4, RALGAPA2, SIK3, SIPA1L3, KIF26B, PDSS2, SMG6, EPN2, IFT88, HERC2, EXOC6B, DENND1A, MICAL3, FOCAD, DHRSX, DIAPH3, EHBP1, QTMAN, RAB31, MCU, ZEB1, C1orf21, TLN2, EPB41L4A, TTC7A, SLC10A7, PLCG2, EEFSEC, MAML3, CHD7, ITPR2, SLC45A3, EXT1, ADK, ANTXR1, KLF12, HIP1, R3HDM1, OSBPL6, PPP3CA, STXBP5L, OPHN1, ANKS1A, NEK1, DGKH, NFIA, CENPP, NBAS, LMX1B, DOCK7, USP34, DTD1, CRACR2A, NCOA7, TIAM1, MVB12B, MED27, ARB2A, VWA8, FLT1, FAM13A, MAP4K3, MTHFD1L, WDPCP, DISP1, FTO, CUX1, PITPNC1, UVRAG, PIP5K1B, LRRC20, MAD1L1, FAM184A, IMPG2, GRK5, KCNQ1, GNG7, RAPGEF4, SLC9A9, MAN1A1, SGMS1, MAP3K5, DIAPH2, USP6NL, DPYD, GABBR2, PCCA, SNX29, ACACA, BACH2, CACNA1D, PRIM2, RBM19, VPS8, REPS2, DAAM1, INPP5A, FANCC, RSRC1, SCAPER, METTL15, TANGO6, MNAT1, ZC3H3, ANO6, TMEM117, FER, MEIS1, CDK5RAP2, CACNA1I, SFXN5, EFL1, ITGA2, SFMBT2, MAGI3, B3GLCT, DNAAF9, HSPA8, ZNF407, ATP9B, SOBP, TTLL5, TSPAN5, ZNF618, ZFAT, GALNT2, XPR1, DOCK2, NCOA1, LCLAT1, PAG1, ABCC4, ME1, PDE5A, MAP4, CDKAL1, MAPT, PRKCH, STIM1, TCF12, TTC28, DST, HLCS, NAV1, ACSL4, ANKRD6, IKZF1, PTK2, VTI1A, CDC42BPA, BCKDHB, DYM, CDC14A, CCL2, CCNB3, SIL1, BTRC, PPM1E, COMMD1, FBN1, HORMAD2, THADA, ADAMTS6, KCNQ4, BRAF, HIVEP2, KSR1, INPP4B, TCF7L2, MCTP1, GNAO1, NCK2, COG5, ICA1L, FARS2, MGAT5, TRERF1, TMTC2, DIS3L2, ARHGAP18, DOCK3, PLEKHG1, ASPH, MYH10, KIT, BCL2, BSN, PDLIM5, ITPR1, IQSEC1, FNDC3B, ASCC3, ZHX2, SIPA1L1, APBA2, SYNE2, CWC27, SIPA1L2, LARS2, ITPK1, TAOK3, VAC14, SKAP1, SLCO3A1, ADCK1, PDE9A, SPIDR, RAI1, RAPGEF1, BCR, MOB2, ANKRD44, DPF3, PHLPP1, LRP5, GCNT2, KIAA1328, TOM1L2, DDX10, RPH3AL, CTTNBP2, CHM, ATP8A1, ALCAM, ATF6, STX8, PARN, GTF2IRD1, ANK2, NEK6, CAMK1D, PLCL1, OSBP2, ZMIZ1, MYO9A, KIF5C, AAK1, PPP2R3A, CDIN1, ERC1, TRAK1, TOX, TCF7L1, SCMH1, IL1RAP, TBC1D22A, ACBD6, MTA3, SH3KBP1, ULK4, EFCAB11, BABAM2, FLNB, NPAS2, OSBPL1A, SRBD1, ICA1, MGLL, FAR2, NCAM1, ATG10, USP32, APBB2, CHCHD3, RFTN1, CCDC171, CCNY, COLGALT2, CBFA2T3, LRMDA, NIBAN1, CLASP1, TTC7B, HOMER2, CARS1, NCOA2, LRCH1, PTPRK, EIF4G3, GLI2, NRCAM, BMAL1, SUCLG2, DDAH1, CTIF, TANC1, EXOC4, NACC2, SLC23A2, NFATC2, GRK3, MAN1C1, ATP11C, SVIL, ZFHX2, AFG2A, WDR25, PKNOX1, POLA1, JAZF1, RGS12, RPS6KA5, FAM171B, AKT3, PLXNA4, ZCCHC7, PARP8, KLHL13, AFG1L, VAV3, LRBA, RAP1GAP2, MYH14, MYO1D, PDE1C, ATP11A, SSX2IP, ATG7, LTBP1, KIAA1549, HHAT, SORBS1, CRPPA, KDM4C, CSTPP1, ACTN1, RNGTT, MIPEP, ANKH, STX18, FRYL, WWC2, FUT8, CTNNBL1, MCTP2, BAZ2B, GRB10, RBPMS, ITFG1, NR6A1, TMEM108, SRGAP3, FGGY, R3HDM2, MICU1, WASF3, DTNB, GNG2, HDAC4, ZRANB3, GPR158, STXBP6, EXOC2, TBCK, PLD1, PHKB, ITGA9, CUX2, FHOD3, EXOC6, UTRN, PAQR5, DPH6, SUPT3H, PRKCA, ARHGAP39, SPIRE1, ZSWIM6, CNTLN, HAS3, TBC1D5, PLCH1, PPM1H, TBC1D1, GALNT10, AFF2, PTK2B, ZFYVE9, UNC13B, DNAH5, PLCB1, PIK3CB, VPS13B, ANO10, CASK, GPHN, STAU2, CARMIL1, EML4, ZFAND3, SNX25, DOCK1, GBE1, MBD5, SBF2, STXBP4, COMMD10, CTNNA1, ARMC9, CMSS1, TULP4, TPK1, ZNF609, CLEC16A, BICD1, GALNT7, DPYSL5, RFX3, ASAP1, IQGAP2, ANTXR2, LDLRAD3, STON2, NBEAL1, AGPAT4, COP1, SEMA6A, ZFYVE28, MLLT10, PACS1, ARMH3, HIVEP3, WWP2, CDK19, PTPN4, SRPK2, AKAP6, ZMYND11, DNAJC1, TMCO4, ARID1B, MED13L, MSH3, DLG1, ZNF438, NEK11, TMEM135, DNMT3A, STAG1, CAMKMT, CCDC91, BMPR1A, MYO1E, LMO7, CHLSN, PEAK1, UBE2E2, ELMO1, NPHP4, TNIK, MEIS2, UMAD1, KIF16B, CERS6, NME7, KIF13A, SLC24A3, ARHGAP26, MYO10, ATXN1, ARHGAP10, EFHC2, RNF216, CPNE8, MAP3K20, BBX, STK3, FAF1, SPECC1, EPB41L2, NF1, MAST2, SCFD2, RNF144A, PKP4, PIGU, PRKCZ, KMT2C, FCHSD2, TSPAN9, HIPK2, RPS6KA2, UBASH3B, HNRNPD, IGF1R, ARL15, SH3GL3, PDE3A, WDR70, KLHL29, NINL, ZFHX3, MARCHF3, RHBDD1, MAP2K5, DIP2B, CCDC88C, JAKMIP2, SNX24, EXT2, RALGPS1, BNC2, VPS13D, PRKCE, WDR7, DLG5, NHSL1, CLPB, GMDS, TDRD3, TRIO, DAPK1, FYN, GARNL3, NCOR2, MAP4K4, TBC1D32, CPPED1, ALPK1, DNM3, PREX1, LRRK1, MINDY4, CMIP, CELF2, ALMS1, GAS7, ASAP2, GNAQ, ABLIM1, SLC25A13, DOCK9, TSPAN18, ATRX, PTPN14, PTPRJ, CEP128, SLC2A13, SPTB, BBS9, KATNIP, RAPGEF5, NBEA, PPM1L, NR3C2, MAP7, LCP2, STARD9, ST3GAL1, SSBP3, CHST11, SH3PXD2A, RAPGEF2, RAI14, ARHGAP6, ABTB2, SSBP2, DOCK11, LRIG1, RPTOR, ETV6, TMCC1, SND1, ZNRF3, SPRED2, PHF14, AGAP1

Column: 41598_2018_35516_MOESM3_ESM.xlsx-AQ1_2_uM_vs_CTR_Common_DEGs-Gene_ID_Human
Caption: Supplementary file 3
Genes (606): TTC7B, CHM, DENND1A, ZRANB3, NR3C2, WDPCP, DOCK8, ZFYVE9, MTA3, CHST11, MYO1E, TLN2, PDE8A, ATF6, ZCCHC7, PARP8, MAN1A1, NR6A1, MICU1, CENPP, MYO1D, METTL15, SPRED2, CRPPA, FLT1, STXBP6, WDR25, SOBP, ACBD6, INPP5A, KCNQ4, ANKH, GALNT10, FOCAD, EXT2, LRMDA, MAPT, CCDC88C, FER, SPECC1, FBN1, VAC14, NINL, UMAD1, ZFHX2, TPK1, DLG5, CCL2, PHKB, ATRX, LRIG1, FANCC, LRCH1, ANTXR1, DLG1, CDKAL1, RPH3AL, PITPNC1, CPPED1, RHBDD1, TRIO, IKZF1, ZNF609, CTNNBL1, MGLL, MOB2, LMO7, TAOK3, CCNB3, MED12L, IPO11, ASAP2, APBA2, SORBS1, ANKS1A, EXT1, ADK, SLC25A13, CNTLN, AKAP6, TIMP3, COP1, SLC10A7, MTHFD1L, PLCG2, SFMBT2, WWP2, VAV2, TMCO4, RFX3, STX18, TMEM108, USP32, NHSL1, SGMS1, HAS3, MITF, IQSEC1, CTIF, FAM184A, BMAL1, STK39, DNAJC1, KSR1, SCMH1, SIL1, STK3, UBE2E2, FCHSD2, NT5DC1, ZHX2, ABLIM1, ADCK1, ATG10, HSPA8, EXOC2, PDE5A, TRAK1, HIVEP3, UVRAG, DTNB, GNG2, MGAT5, CDKL5, TMEM135, RALGPS1, CHD7, ARHGAP18, CACNA1D, SLC23A2, SEMA6A, GTF2IRD1, ZNRF3, PIP5K1B, TOX, MRTFB, ZMYND11, GNAO1, ARB2A, NBAS, BACH2, NCOA2, DYM, PDE3A, BRAF, EPB41L4A, PRIM2, PHLPP1, ASPH, DIAPH3, MBD5, ANKRD44, MCTP1, NCK2, HDAC4, SIPA1L1, SND1, ANK2, EFCAB11, ACACA, RPS6KA2, SCFD2, PLCB1, NRCAM, THADA, CMTM8, SPIRE1, MAN1C1, RBPMS, PHF14, ATP9B, NME7, R3HDM2, ALMS1, DGKH, WWC2, SIK3, OPHN1, MIPEP, FRYL, TMEM117, IGF1R, CLPB, PCCA, GALNT2, COMMD1, PKP4, RPTOR, MLLT10, CPNE8, AGPAT4, VPS13B, ANO6, SH3PXD2A, FRY, UTRN, SH3KBP1, NEK11, PPM1L, DNM3, ZNF407, GRK3, HHAT, ME1, PDLIM5, EXOC4, SLC9A9, SSBP3, HLCS, SIPA1L2, BSN, FAR2, CLASP1, MAST4, EXOC6B, SSBP2, LRP5, KIF16B, NCAM1, FGGY, CAMKMT, LTBP1, CHLSN, PDSS2, FYN, RFTN1, EEFSEC, GNG7, ASCC3, KLHL13, KIF13A, OSBPL1A, ZFHX3, KIF5C, TNIK, TULP4, NFIA, CAMK1D, MYH10, PRKCE, ITGA9, MSH3, SUCLG2, PPP2R3A, ALPK1, XPR1, KIAA1328, BCR, HIP1, PRKCA, MAP7, SKAP1, NF1, SRBD1, LCP2, RNF216, CDIN1, ENOX2, CHCHD3, CMSS1, MCU, EML4, EIF4G3, SPIDR, STAU2, ATP11C, DOCK7, MYO9A, CARS1, DOCK9, ZNF438, NPAS2, TCF7L2, PTPN4, KLF12, ITFG1, ATXN1, PEAK1, NBEA, PAQR5, AFG1L, TBCK, DTD1, MED13L, STON2, MAD1L1, TBC1D22A, SCAPER, UNC13B, ARMC9, EFHC2, ARMH3, CERS6, KDM4B, CMIP, DST, ARSB, GAB2, ZNF618, NEK6, MAP3K20, KIAA1549, LRBA, SYNE2, CTTNBP2, ARHGAP10, RAI14, ZEB1, CCNY, LRRK1, UBASH3B, TSPAN5, BCL2, NCOA7, PPP3CA, IQGAP2, CBFA2T3, RAB31, PAG1, CLEC16A, RBM19, EPB41L2, STXBP5L, ZFAND3, DNAAF9, ARHGEF3, FUT8, SNX25, QTMAN, BNC2, WASF3, WDR70, FTO, KLHL29, DPF3, KIT, NFATC2, SLC45A3, SH3GL3, LARS2, EFL1, TCF7L1, AAK1, TMC5, MAGI3, ATP8A1, RAPGEF1, TANGO6, BBS9, TASP1, TTC7A, ERC1, DOCK11, DNAH5, LPP, DOCK5, REPS2, VPS8, PRKCB, NACC2, ATP8B4, NBEAL1, PTPRK, ASAP1, DHRSX, SRGAP3, SFXN5, ICA1L, TRERF1, GALNT7, ITPR2, PREX1, CWC27, TSPAN9, KATNIP, TBC1D1, HERC2, MEIS2, IMPG2, ETV6, HIVEP2, ST3GAL1, MAML3, BAZ2B, OSBP2, ARL15, APBB2, NIBAN1, PDE1C, ZSWIM6, CARMIL1, IL1RAP, TANC1, ARHGAP26, MYH14, SUPT3H, HDAC8, DOCK3, RPS6KA5, USP34, TSPAN18, PLCH1, POLA1, FARS2, SVIL, RGS12, HORMAD2, MCTP2, DPYSL5, RAPGEF5, DPH6, MYO10, TOM1L2, PPM1H, FAM13A, PTPRJ, CASK, SLC2A13, PDE9A, ULK4, CELF2, PTK2, PLXNA4, HOMER2, CRACR2A, VAV3, JAKMIP2, MEIS1, ABCC4, CUX2, C1orf21, SLC24A3, RALGAPA2, AKT3, LCLAT1, STXBP4, COLGALT2, TTC28, RAPGEF4, DOCK2, GMDS, ADAMTS6, ABTB2, CDC42BPA, SNX24, VWA8, MVB12B, MAP4K3, TBC1D32, FAM171B, SBF2, PLD1, TMCC1, MNAT1, GAS7, EHBP1, ARID1B, HPCAL1, CCDC171, GPR158, ANKRD11, AFF2, KMT2C, CCDC91, CACNA1I, BBX, PTPN14, ICA1, MAP4, ITGA2, MED27, LMX1B, SRPK2, PTK2B, MICAL3, KCNQ1, VPS13D, ITPK1, BICD1, SPTB, COMMD10, CRADD, BMPR1A, GRB10, SSX2IP, NPHP4, DAPK1, PACS1, SLCO3A1, RAPGEF2, AFG2A, MINDY4, SNX29, MAST2, DIS3L2, EXOC6, DOCK1, CEP128, BCAS3, KDM4C, DISP1, STX8, INPP4B, FLNB, LDLRAD3, DDX10, IFT88, DNMT3A, RSRC1, STIM1, TTLL5, DIAPH2, CUBN, PKNOX1, DAAM1, ANO10, TCF12, PIK3CB, PIGU, ACTN1, STAG1, ZFYVE28, MAPKAP1, GPHN, RNGTT, BCKDHB, HIPK2, CSTPP1, NAV1, ANKRD6, TIAM1, ARHGAP12, ACSL4, GRK5, CUX1, CDK19, AGAP1, SMG6, TMTC2, DIP2B, OSBPL6, EPN2, ARHGAP39, ATP11A, NCOR2, GABBR2, FHOD3, CDC14A, ALCAM, ITPR1, SIPA1L3, PARN, RNF144A, TRAPPC9, FAF1, ZFAT, PRKCH, PLEKHG1, B3GLCT, DYNC2H1, CTNNA1, CDK5RAP2, MAP2K5, SDCCAG8, ELMO1, ZMIZ1, ATG7, ANTXR2, MAP4K4, HNRNPD, NEK1, PRKCZ, BABAM2, PLCL1, MARCHF3, GLI2, KIF26B, VTI1A, GARNL3, RAI1, ZC3H3, RAP1GAP2, MAP3K5, BTRC, PIBF1, USP6NL, WDR7, ST7, NEO1, STARD9, PITPNM2, R3HDM1, DDAH1, GNAQ, GBE1, DPYD, TDRD3, PPM1E, TBC1D5, COG5, JAZF1, ARHGAP6, FNDC3B, GCNT2, LRRC20, NCOA1

Column: 41598_2018_35516_MOESM2_ESM.xlsx-C2_AQ1_1_µM_vs_DMSO-Unnamed_4
Caption: Supplementary file 2
Genes (359): RPTOR, HIVEP3, MICAL3, DCLK1, TMTC2, MAGI2, PREX1, ZBTB7C, TRERF1, LMO7, WWP2, ZSWIM5, CAMK1D, DIAPH3, SAMD12, DOCK2, DAPK1, FILIP1L, CEP128, RALGPS1, NACC2, THSD4, TBL1Y, ABLIM1, ERC1, STXBP6, PRKCA, RYR2, VAV3, SLC9A9, EBF1, NR3C2, GRM7, ROBO1, CACNA1E, KLHL29, AFG2A, TANC2, SLC24A3, TTC28, SCAPER, AMPH, DOCK1, REPS2, MAD1L1, ANGPT1, DIS3L2, RPS6KA2, UNC13B, DOCK3, PDGFD, ANKS1B, DHRSX, CUX1, PCLO, SRGAP3, CDKAL1, TCF7L2, NTN1, ANO4, TBC1D22A, RPH3AL, EPHA6, FAF1, MAML2, MDGA2, PPM1E, CCDC171, CASK, CLYBL, GARNL3, DSCAML1, TOX, FCHSD2, NBEA, PEG10, DOCK9, UBE2E2, MAP7, SETBP1, SRRM4, STK39, PDE1C, DISP1, MCTP1, KDM4C, SIPA1L1, ATG7, TNIK, GTF2IRD1, LPP, ANKFN1, NAALADL2, OCA2, APC2, FARS2, CRADD, FRMD4A, MYO10, FMNL2, TMCC1, TTC7B, RGS7, ATXN1, ACOXL, ITGA9, RFX3, SNX29, CD180, ZRANB3, INPP5A, PRKCB, ZNF804B, EVI2B, HDAC4, KIF16B, CACNA2D1, SLC2A13, APBB2, ZFAT, ATP1B1, FREM1, PRKCH, PRKCE, GLIS3, PDE11A, ELMO1, ARHGEF3, PARD3, AFF2, MPP7, ARHGAP26, PDZRN4, ZNF618, VTI1A, PEAK1, PTPRG, PGBD5, STAG1, MAGI3, ENOX2, TRAPPC9, ZFYVE28, RAPGEF5, EXOC4, EGFR, TANC1, BBS9, TSPAN9, KDM4B, PDE4B, NME7, RIMS2, FYN, CAMKMT, PPM1L, TBC1D5, SPATA17, PLCL1, TRIO, SNTB1, ITPR1, ADK, KLF12, NCAM2, SMG6, TNFRSF11B, SSBP2, KLHL13, CDH22, SH3RF3, AGPAT4, HIPK2, ISG15, NCOR2, ANK2, RALGAPA2, TULP4, ULK4, BMF, FER, APBA2, SAT1, CHN2, ARHGEF28, SYNE2, CHST11, JAZF1, GPHN, GRB10, FRY, PKP4, SMOC1, DPYD, SUPT3H, GREB1L, RAPGEF1, ARID1B, GALNT2, TLN2, RSRC1, SORBS1, RHEX, LDLRAD3, CERS6, UST, HLCS, PNRC1, PAX5, KIAA1328, ZHX2, DYM, RASAL2, ATP8B4, SIPA1L3, TMEM108, PTPRK, GMDS, SHROOM4, GNAQ, SND1, CCSER1, FTO, BNC2, VPS13B, WDPCP, SIL1, ARL15, DENND1A, GLI2, KANK1, PIEZO2, CRH, CDC42BPA, SFMBT2, ZNF407, FNDC3B, NFIA, VAV2, JAG1, FHIT, DNM3, IGF1R, ARHGAP10, ZFHX3, CUX2, HPCAL4, EPB41L2, KCNQ1, ASAP2, CACNA1I, PTK2, MBD5, EXOC2, AGAP1, DIAPH2, MCC, EXT1, COCH, SCFD2, B3GALT1, KIF26B, CUBN, NPAS2, ARHGAP15, TMEM117, EEFSEC, BCL2, SLC45A3, OPHN1, SH3PXD2A, PPP1R9A, MAML3, MAPT, CMSS1, PCDH9, PLCB1, TNFAIP3, DCHS2, SLCO3A1, PITPNC1, TENM3, OSBPL6, BANK1, PATJ, PDE3A, MAP2, KCNQ5, LARGE1, PCCA, KSR2, ADGRL3, KATNIP, ANKRD6, PITPNM2, GNG7, PRKD1, SPHK1, MGAT5, EOMES, CACNA1D, FBN1, BCAS3, PTPRF, BABAM2, MSR1, CCDC88C, FMN2, UTRN, ITPR2, PARD3B, EXOC6B, NBAS, CDIN1, ANKRD44, CHRM3, NEDD4L, AK5, ASAP1, ABTB3, SPIDR, MYO1E, CCDC91, ANKH, WWC2, DYNC2H1, SCEL, FOCAD, KCNQ4, ITPK1, CPM, GABBR2, RAI1, PIP5K1B, ASTN1, PLXDC2, TPK1, FHOD3, CMIP, RHOU, DMGDH, LPAR6, ARHGAP6, GPC5, CDK14, CREB5, SIPA1L2, LRBA, DTNA, SBF2, EPB41L4A, CTIF, PDGFC, RAPGEF4, LRRC4, CADM1, CXCR6, GRAMD1B, LHPP

Column: 41598_2018_35516_MOESM2_ESM.xlsx-C2_AQ1_2_µM_vs_DMSO-Unnamed_4
Caption: Supplementary file 2
Genes (1066): ARB2A, VMO1, CHRM3, ATP9B, MCC, ABTB2, PATJ, TGFBR3, CCDC136, CHD7, SOX15, SND1, SMG6, ZNF438, EVI2B, BCAS3, ANKFN1, RND1, DST, APBA2, ADAM22, BANK1, GRAMD1B, RASGRF2, SH3KBP1, FZD4, STK33, DAPK1, CELF2, CUX2, ARL4D, CRADD, MARK1, ARHGAP10, ZNF704, TMTC1, TTC28, UVRAG, CBFA2T3, MDGA2, VTI1A, DENND5B, CCL24, CPNE8, PDE3A, HYDIN, STAG1, MAP3K20, BMF, BICC1, CDC42BPA, PTPRF, RETREG1, VSTM4, MAFA, HAVCR2, SLC45A3, MBD5, SYNE2, LRP5, KLHL24, BTRC, ZFAND3, GAB2, NOL4, TMCC1, HPCAL1, CPM, EFCAB11, ZFHX3, COCH, CRIM1, EXT1, HIVEP3, NTN1, ZMIZ1, TNFAIP3, ARID1B, ZNF618, C1orf21, CYP7A1, PHF14, VWA8, IL37, SIPA1L3, AKAP6, ROBO2, PREX1, CSF3R, MTMR11, ANTXR1, CDK19, PDZRN4, GPR146, OSBP2, STXBP6, ARMH3, KCNN2, SRGAP3, OSBPL10, PLIN1, NGFR, BTG1, ADGRL3, TIGD4, WWP2, COG5, DIAPH2, GLG1, CDC42EP2, CEACAM16, IKZF1, MAPT, PTHLH, OSGEPL1, TCF12, PPARGC1B, PAG1, SSTR5, MAN1A1, KMT2C, R3HDM1, MPP7, LINGO3, PCLO, TMPRSS12, SH3RF3, CUX1, EGR1, PLEKHG1, SLC9A9, TBC1D32, ERC1, KCNIP2, PDE4B, SRPK2, ZFPM2, GFAP, NCAM2, AHSP, F8, RAB31, CRPPA, UBE2E2, SRBD1, RSRC1, CLPB, DNM3, HDAC8, MTHFD1L, TRAPPC9, HAS3, ZFAT, ANKRD2, DDX10, PGCKA1, ELAVL2, PEAK1, PRSS36, PHEX, FBXL2, FAF1, LPP, ANKRD44, SHROOM3, RBM47, LARGE1, ARL15, ATF6, UTRN, LSS, GJA10, POU3F1, SMAD3, MSH4, LPAR6, PTPN13, MYO16, CCDC171, SESN3, NCOA2, DIS3L2, DOCK1, PDLIM5, APBB2, PTCH2, CHN2, SRRM4, GPRASP1, SSBP2, CNGB3, KRT25, MED13L, ANO4, CACNA2D1, ZBTB7C, KANK1, TSPYL2, BIK, TBX2, WDR70, FILIP1L, CUBN, CHST11, FHOD3, LRAT, VEGFC, PLEKHA5, DOCK11, ANK2, LRRIQ3, TMEM150B, NEK6, ALCAM, GPM6A, DTD1, S1PR5, ICOS, SHROOM4, TBCK, CXCR4, CTNNBL1, BABAM2, DOCK5, NPTX2, DLG5, ANO1, NT5C, BAZ2B, CD96, LRATD2, GPR39, AR, HPDL, NPY1R, ADAMTS1, DDAH1, C5AR2, GIGYF1, FNDC3B, MAMLD1, KLF4, CABLES1, RNF216, FMN2, FBXW7, LRBA, PTPRK, PLEKHA7, GRK7, ARHGAP39, ASTN1, JAG1, FUT8, IQGAP2, OCA2, PTPN14, PPP1R16B, BACH2, NBEA, DPF3, CRYBA4, NFIA, GRK5, ERICH5, FRMD4A, DYNLT4, TOX, KCNQ5, ADAM23, MOB2, PRKCZ, PHLDA1, ATP11C, KIF26B, ZFYVE28, MRTFB, DMGDH, KDM4C, BBX, DENND1A, CASK, DYM, ARHGAP15, RNGTT, SPIDR, IER5L, CCNG2, NBAS, MSR1, RIN1, STBD1, EHBP1, HIP1, S1PR1, IGF1, LHX9, CRACR2A, GREB1L, SEMA6A, ATP8A1, MAPK8IP2, ME1, AFG1L, CCDC88C, NEBL, TDRD3, CLASP1, PDE8A, BICD1, SETBP1, KLHL31, AKT3, NHSL1, MARCHF3, BCL6, GNAO1, HECTD4, IQSEC1, ROBO1, SKAP1, MTMR7, CABIN1, ANKRD11, GNAQ, IRS2, METTL15, RFX3, CNR1, TNFRSF11B, AAK1, ANKRD6, TBL1Y, CDKAL1, F11, FJX1, ABLIM1, KANK4, CD83, DHRSX, SLC8A3, NEK1, PITPNM2, RAP1GAP2, SNTB1, TRIM72, FHDC1, FREM1, FMN1, CREB5, NEDD4L, KIF16B, SCEL, WDR72, PIBF1, DPYSL5, CCNY, INPP4B, HSPA8, VCAN, ANK1, MLLT10, GPC5, FAM168A, NPAS2, SLITRK3, STX18, GTF2IRD1, EXOC4, SLC25A13, STOX2, ZRANB3, SUPT3H, ATP11A, KCNQ1, CACNA1G, KCNK13, KCNE2, SSX2IP, TBC1D22A, NXN, CAMKMT, PKD2L2, SMOC1, USP13, FER, P2RY10, ISG15, KATNIP, MAP4, AGFG2, SNX29, NCOA7, CTNNA1, EFHC2, CFAP141, CCL2, ENOX2, VAMP1, B3GALT1, DMRT2, LRRC4, CAMK2D, FAT3, FAM13A, RPTOR, SCAPER, PLA2G4F, HES7, NRCAM, PCDH9, AVIL, BTG2, MYH10, ST3GAL1, GARNL3, PCK1, SORBS1, TMEM37, FGD5, KIF5A, RND2, GAS1, TBX4, NCOR2, LRIG1, ARHGAP42, DCLK1, CABP7, GSAP, GCNT2, MAST4, PPM1L, DLG1, JAKMIP2, TUBB3, APC2, ATRX, MAP3K5, AGPAT4, EBF1, HDAC9, HOMEZ, ST3GAL6, CLYBL, AFG2A, ZC3H3, CENPP, SERPINE1, MYO9B, SAMD12, PAK3, HS3ST1, CSTPP1, ABCA12, UMAD1, EYA1, ALPK1, DPH6, CLEC16A, PLXNA4, DYNC2H1, VPS8, INPP5A, PRKD1, TNIK, FRMD5, ETV6, ITPR2, CNTLN, ABTB3, SULT1A1, SMAD7, COBLL1, ADAMTS20, PARD3, RHEX, PHLPP1, MYO10, HIVEP2, PDGFD, SNAI2, TBX19, PAX5, ITPR1, MANSC4, TMCO4, MAPKAP1, AFF2, ARMH1, ICA1, CDK5RAP2, JAZF1, NKD1, WDR7, CDKN1A, USP32, CARS1, GPR85, DTNB, EPB41L2, TP53INP1, SLC1A2, TULP4, DOCK3, SLITRK6, SDCCAG8, KCNF1, SLC25A31, FOCAD, SLC24A3, PLCB1, KCNQ4, ZNF804B, EOMES, SPIRE1, CYTIP, NAV1, CHST2, ADRA2B, IGF1R, SBF2, SPATA17, CFAP276, INPP5J, TAS1R1, CTIF, RHEBL1, MCTP1, LRRTM2, PLA2G4A, SLC30A10, TRAK1, TCF7L1, COL5A1, BCR, GNG7, ASAP2, PLCH1, R3HDM2, NEO1, PDK4, NR6A1, PTGER4, PKP4, NR3C2, SLCO3A1, ACBD6, BCKDHB, TCF7L2, PDE9A, NRP1, YPEL3, DSCAML1, SIPA1L2, SIL1, TIAM1, BMP4, PRIM2, RGS7, CADM1, GRM7, CD200, PIEZO2, LCLAT1, ERRFI1, PARD3B, NT5DC1, DEPDC7, VPS13D, GBE1, PLCL1, TASP1, CALCOCO1, DRC1, SPIN4, FTO, ZFP36L1, MYO9A, SCMH1, EXT2, RASD1, GIMAP8, NME7, FMNL2, ASB2, PLD1, DISP1, GMDS, FAM184A, PCCA, STC1, SNX32, PEG10, RAI14, OSBPL6, BEAN1, SLC30A3, FAM194C, HFE, TSLP, DPYD, DEPP1, PIP5K1B, MED27, ANO10, STON2, NACC2, TXNDC2, ZNRF1, PRKCA, RHOB, FCRL2, WWC2, SPRED2, NCK2, COP1, KCNJ8, SH3PXD2B, RUNDC3B, FAM186A, NF1, SV2C, GRK3, BCL2, DIP2B, NEK11, MIPOL1, OTUD7A, LHFPL6, ADAP1, VAC14, ASAP1, EIF4G3, ANKS1A, HIPK2, HEXIM1, TRAPPC3L, TTC7A, FAM180B, ALMS1, APOL5, SSBP3, ARHGAP12, MAD1L1, PHKB, LARS2, CDHR4, MAN1C1, LRRK1, GALNT10, EFNA5, RPS6KA5, NINL, PDSS2, ARFGEF3, RBM19, AMPH, HAP1, CAMK1D, ARHGAP26, PDZD7, MAP2K5, TTLL5, REPS2, CCDC91, LMX1B, PJVK, PIGU, AGAP1, DNAAF9, ZSWIM5, TTC7B, KCTD19, MCTP2, NAALADL2, TENM3, FANCC, RFTN1, MOGAT3, SLC23A2, FAR2, CSF2, THSD4, CHM, MAST2, CMTM8, FHIT, SP6, EXOC2, KLHL13, ARRDC3, FREM2, TMEM200B, CHCHD3, USP6NL, LMO7, KIAA1549, JAKMIP1, STXBP4, CEP128, PGBD5, SIX3, BBS9, MYO5B, PPP3CA, SAT1, POU2F1, ZHX2, TSPAN18, UBASH3B, MSH3, ARHGAP44, EXOC6B, HLCS, NUPR1, RNF144A, PAQR5, EPHA6, PTPRN2, GPR179, IGF2BP2, ATG7, ARHGEF10L, PRKCH, ADK, VAV3, SLC6A4, THADA, DNAH5, ITGA9, ARHGEF28, CLCF1, FRYL, CCR2, P4HTM, EPB41L4A, VAV2, TMEM117, TAGAP, ZMYND11, DOCK2, TENT5C, ADAMTS6, RBM15, SPHK1, FARS2, MGAT5, ANKS1B, PPP1R9A, CACNA1D, EMP1, DOCK10, CNTN4, CCSER1, OPHN1, STK3, DTNA, SLC10A7, DNMT3A, STX8, CORIN, COMMD10, ANTXR2, KLK4, TLN2, ZBTB41, CD180, PLCG2, SH3D19, MICAL3, SP9, CAMK4, C5AR1, CECR2, GLIS3, PITPNC1, PNRC1, PTPRS, ADGRA3, PTPRM, ATP8B4, ARX, STARD9, IFT88, RPS6KA2, SVIL, PROX1, TSPAN9, XPR1, LONRF2, NFKBIZ, TMEFF2, SH3PXD2A, ATXN1, LTB4R, FCHSD2, DOCK8, STK39, FLRT2, B3GLCT, KIAA1328, TRIO, ALDH8A1, DLX5, PDGFC, TBC1D1, TMEM108, ABCC4, POLA1, PNMA1, SGMS1, SIK3, KCTD21, ASPRV1, FAM43A, RALGPS1, RAPGEF1, SLC44A4, RALGAPA2, RAPGEF5, TXNIP, WASF3, PDE11A, GPHN, ACACA, PIK3IP1, LHFPL2, FGGY, DLEC1, CPPED1, PTK2B, ZSWIM6, CRH, PDE5A, DDB2, CYP26A1, GALNT2, EGFR, GAS7, HHAT, ROR1, MITF, RAPGEF4, TP53INP2, FOXD3, MIPEP, GLI2, ACOXL, CCR10, BNC2, NTN4, STIM1, CACNA1E, KDM4B, ANKH, PPM1H, HPCAL4, CCR9, AK5, TRIM9, CHLSN, RHOU, FGF8, BMPR1A, ULK4, KSR2, RAG2, ATP2A1, QTMAN, EPB41L3, ITGA10, RTL5, IRF5, PTPRJ, KLF12, ANGPTL2, TMEM235, MAGI3, ME3, OSBPL1A, PTAFR, DOCK9, PDE1C, TOM1L2, SGK1, GABBR2, MED12L, CRY2, MAGI2, ATP1B1, RIMS2, IPO11, TRERF1, FNDC7, PCDH1, BMAL1, ARHGEF3, CARMIL1, TBC1D5, CMSS1, TSPAN5, PTK2, EPN2, TANC1, RALGPS2, ZNRF3, TBX15, SDK1, MYH14, HDAC4, NIBAN1, TMEM150A, TENT5B, TBX3, FOXO4, MYO1E, ASCC3, TMEM86A, MAP7, SEMA3C, TRPS1, MAP2, STAU2, ADGRV1, SLC41A3, ADCK1, WDPCP, DAAM1, FRY, HERC2, C6orf52, MAML2, RAI1, SGPL1, UST, WDR25, TMTC2, MEIS2, NCAM1, NFIC, MICU1, FAXDC2, LPAR5, ZFYVE9, H1-2, FLNB, GRB10, NFATC2, TNNC1, ARAP2, ITFG1, ANO6, VPS37D, SH3RF1, CFAP20DC, BSN, DNAJC1, FAM184B, KLHL11, ARL5C, KSR1, IGFBP6, CACHD1, SIPA1L1, LRMDA, PLXDC2, ELMO1, LMBR1, SCFD2, PRKCB, DIAPH3, CCDC177, ARMC9, SOBP, ZCCHC7, CDIN1, LHPP, ESRRG, RPH3AL, RAPGEF2, CDK14, CGNL1, PPM1E, CDC14A, TANGO6, ST7, MNDA, PRKCE, FYN, KLHL29, PACS1, SLC2A13, DCHS2, TPK1, MAML3, KIF13A, CDKL5, DACT1, TNFRSF9, PPP2R3A, TRIP6, DLG2, ASXL3, PRAM1, POLR2A, SNX24, RYR2, ZNF407, HORMAD2, AQP3, GLYATL3, EEFSEC, CTTNBP2, UNC13B, ARHGAP6, DOCK4, ITPK1, ANGPT1, CDH2, SPTB, TP73, MCU, SFMBT2, LDLRAD3, RIPOR2, RASGRP3, SPECC1, BMPR1B, EXOC6, NBEAL1, CMIP, TMEM135, FBN1, INKA1, SLC12A8, CXCR6, GNG2, ZFP36, ZNF609, MGLL, LRCH1, SFXN5, HMCN1, LRRC20, OSR2, COL4A5, NCOA1, MINDY4, PTPRG, VPS13B, SUOX, DOCK7, CACNA1I, KIF5C, MVB12B, CERS6, RGS12, RANBP17, EFNA1, STPG2, PLAC1, TANC2, RASAL2, DCC, SLC16A7

Column: 41598_2018_35516_MOESM1_ESM.docx-1-GENE_SYMBOL
Caption: Recently, we demonstrated that an anthraquinone derivative (named AQ1, Supplementary Fig. **S1**)  Supplementary file 1
Genes (11): TNFRSF11B, EGR2, EGFR, CDKN1A, MID1, FAXDC2, HDAC4, KSR2, BMF, CYP1A1, CDK6

Column: 41598_2018_35516_MOESM1_ESM.docx-2-GENE
Caption: Recently, we demonstrated that an anthraquinone derivative (named AQ1, Supplementary Fig. **S1**)  Supplementary file 1
Genes (18): EGFR, BMF, EGR2, KIT, BCL2, B2M, FAXDC2, TNFRSF11B, CYP1A1, CDKN1A, TMBIM4, CCZ1, HDAC4, RPTOR, CDK6, STK4, MID1, GAPDH

Column: 41598_2018_35516_MOESM1_ESM.docx-3-Gene
Caption: Recently, we demonstrated that an anthraquinone derivative (named AQ1, Supplementary Fig. **S1**)  Supplementary file 1
Genes (17): EGR2, FAXDC2, TNFRSF11B, STK4, GAPDH, BCL2, EGFR, MID1, CDKN1A, CYP1A1, CDK6, BMF, CCZ1, TMBIM4, RPTOR, HDAC4, B2M
